Paper: PMC9886283 (part 113 of 238)
Gene lists read by software from the paper's tables and supplementary files (Rummagene). Names were converted to human gene symbols, whatever the organism studied; row order is not kept.

Column: Table1.XLSX-target_module_dn_symbol-Unnamed_69
Caption: Click here for additional data file
Genes (2364): A2M AAAS AACS AAGAB AARS1 ABCF1 ABCF2 ABHD10 ABHD14A ABHD17B ABHD5 ABI2 ABI3BP ACADSB ACADVL ACD ACHE ACKR4 ACLY ACOT11 ACOT7 ACOT9 ACSBG1 ACSL4 ACTN3 ADA ADAMTS8 ADAMTS9 ADCY9 ADD1 ADGRF5 ADH5 ADI1 ADIPOR2 ADK ADM ADORA1 ADORA3 ADRM1 AEBP1 AFDN AFG3L2 AGGF1 AGK AGO2 AGPAT2 AGPAT4 AGPS AHCY AHSA1 AIMP1 AJAP1 AK1 AK2 AK5 AKAP1 AKAP3 AKAP7 AKAP8 AKIRIN1 AKR1B1 AKR7A2 AKR7A3 AKT1 AKTIP ALDH18A1 ALDH3A1 ALDH3B1 ALDH4A1 ALDH5A1 ALDOA ALDOC ALG3 ALG6 ALOX12 ALPK1 ALPL ALS2CL AMD1 AMDHD2 AMFR AMIGO2 ANAPC1 ANAPC2 ANAPC5 ANGPTL2 ANK1 ANKH ANKLE2 ANKRD36 ANOS1 ANXA11 ANXA2 ANXA9 AOC2 AP2M1 AP5M1 APEH APEX2 APH1B APIP APOBEC3G APOBR AQP1 AQP7 ARAF ARB2A AREL1 ARF1 ARF4 ARF5 ARFGEF2 ARHGAP15 ARHGAP33 ARHGAP44 ARHGEF7 ARID1A ARID3A ARID3B ARID4A ARID5A ARL14 ARL15 ARL4C ARL6IP1 ARL6IP4 ARL6IP5 ARMC9 ARPC1A ARPC1B ARPC5L ARPP19 ARSA ARSD ARSF ASAH1 ASB1 ASF1B ASH2L ASIC2 ASIC3 ASS1 ATAD2 ATF1 ATF3 ATF6 ATG2A ATMIN ATN1 ATP11A ATP13A1 ATP1A2 ATP1B1 ATP1B2 ATP1B3 ATP5F1A ATP5MC1 ATP5MC2 ATP5MC3 ATP5MF ATP6AP1 ATP6V0B ATP6V0D1 ATP6V0E1 ATP6V1B2 ATP6V1D ATP7A ATRAID ATXN10 ATXN7L3B AUNIP AURKA B3GAT1 B4GALT2 B4GAT1 BACE1 BAD BAG3 BAG5 BANF1 BANP BASP1 BATF BAZ1A BAZ2B BBIP1 BBS9 BCAP29 BCAR3 BCL2L14 BCL7B BCLAF1 BECN1 BEND5 BEX4 BIN3 BIRC5 BLCAP BLM BLMH BLTP2 BLVRA BMAL1 BMPR2 BNIP3 BNIP3L BOP1 BORA BORCS6 BPNT2 BRAF BRCA1 BRD8 BRD9 BRINP1 BRSK2 BSN BTBD1 BTF3 BTRC BUB1 BUB3 BUD23 BUD31 C10orf95 C14orf93 C19orf53 C1GALT1C1 C1QB C1QBP C1orf35 C1orf54 C2CD2 C2CD2L C2CD5 C2orf42 C2orf68 C3orf18 C7 CA11 CA6 CA9 CAB39 CAB39L CACNA1C CACNA1I CACNA2D2 CACNG2 CACYBP CALCOCO1 CALCOCO2 CALHM2 CALML4 CALU CAMK1D CAMK1G CAMK2B CAMK2N1 CAMK4 CAMKMT CAMKV CAMLG CAMSAP2 CANX CAP1 CAPN11 CAPNS1 CAPZA1 CARF CARMIL1 CARTPT CASC3 CASK CASP10 CASP3 CASP5 CAT CAV2 CBFA2T3 CBFB CBLC CBR3 CBX7 CBX8 CCDC22 CCDC28A CCDC28B CCDC69 CCDC86 CCK CCL18 CCL8 CCN1 CCNB1 CCNB2 CCND1 CCNE1 CCNE2 CCNF CCNT2 CCP110 CCRL2 CCT4 CCT5 CCT6A CCT7 CCT8 CD164 CD19 CD1A CD300C CD320 CD3D CD44 CD53 CD55 CD59 CD63 CD74 CD8A CDADC1 CDC14A CDC20 CDC23 CDC25A CDC25B CDC25C CDC45 CDCA3 CDCA4 CDH15 CDH2 CDH5 CDH8 CDIP1 CDIPT CDK1 CDK18 CDK19 CDK2AP2 CDK4 CDK5R1 CDK5RAP3 CDK7 CDKL1 CDKN1A CDKN2B CDKN3 CDON CDR2L CDT1 CEBPB CEBPG CEMIP2 CENPA CENPC CENPF CENPN CENPU CEP152 CEP170B CEP55 CEP83 CERS4 CFDP1 CGREF1 CHAC1 CHAF1A CHD1L CHD4 CHEK2 CHERP CHI3L1 CHKA CHKB CHM CHMP1A CHMP4A CHMP7 CHPT1 CHST12 CHSY1 CHTOP CIAO3 CIC CIITA CILK1 CIRBP CIRSR CIT CITED2 CKS1B CKS2 CLASP2 CLBA1 CLCA2 CLCC1 CLCN3 CLDN10 CLDN5 CLEC16A CLIC1 CLIC4 CLINT1 CLIP4 CLN8 CLOCK CLPTM1 CLSTN1 CLSTN2 CLTA CLTB CLTC CLTCL1 CLUH CMPK1 CNBP CNDP2 CNGA1 CNIH1 CNKSR1 CNKSR2 CNN2 CNNM1 CNOT1 CNP CNR2 CNTLN CNTN2 COA1 COASY COG2 COG4 COL18A1 COL3A1 COL4A2 COL4A5 COL8A2 COMMD10 COMMD4 COPB1 COPB2 COPS4 COPS8 COPZ1 COQ4 CORT COTL1 COX15 COX16 COX4I1 COX6A1 COX7A2 COX8A CP CPA3 CPE CPNE3 CPSF1 CRABP1 CRABP2 CRADD CRAT CRBN CRCP CREB3 CRK CRLF3 CRMP1 CRYM CSE1L CSF1 CSNK1E CSNK1G1 CSNK2A2 CSRP1 CST3 CSTF2 CTBP1 CTC1 CTIF CTNNA1 CTNND1 CTSA CTSL CUBN CX3CR1 CYB5A CYB5R4 CYBC1 CYLD CYP27B1 CYP2D6 CYP51A1 CYP7B1 CYTH3 DACH1 DACT1 DAD1 DAG1 DAGLA DAPP1 DARS1 DARS2 DAZAP2 DBF4 DBF4B DCAF11 DCAF4 DCAF6 DCBLD2 DCK DCLRE1C DCP2 DCPS DCTD DCTN4 DCTN5 DCTPP1 DCX DDAH1 DDB1 DDX21 DDX23 DDX25 DDX39A DDX42 DDX46 DDX6 DEK DENND1B DENND2A DENND4A DENR DFFA DGAT1 DGKD DGKQ DGKZ DGUOK DHFR DHRS7 DHRS7B DHX15 DHX35 DHX40 DHX9 DIMT1 DIO3 DIPK1A DIPK2B DKK2 DKK3 DLC1 DLD DLG4 DLGAP5 DLK2 DMAC2L DMTN DNAI2 DNAI4 DNAJA2 DNAJA3 DNAJC1 DNAJC11 DNAJC17 DNAJC2 DNAJC28 DNAJC4 DNAJC9 DNASE1 DNMT1 DNMT3A DOC2A DOCK5 DOCK9 DONSON DPF2 DPH2 DPYSL2 DRAP1 DSCC1 DSG1 DSN1 DTYMK DUS1L DUSP4 DUSP8 DUT DVL3 DXO DYNLRB1 DZIP3 E2F8 EBF2 EBLN2 EBNA1BP2 EBP ECH1 ECHS1 EDAR EDEM3 EDNRA EED EEF1A1 EFCAB14 EFCC1 EFS EGFL6 EHBP1 EHD3 EIF2AK1 EIF2AK2 EIF2D EIF3E EIF3F EIF3K EIF4A1 EIF4A3 EIF4B EIF4EBP1 EIF4EBP2 EIF4G2 ELAC2 ELAVL4 ELF4 ELF5 ELK3 ELMO1 ELOA ELOB ELOVL5 EMC1 EMC6 EMC8 EMD EML1 EML3 ENDOU ENO1 ENOPH1 ENOSF1 ENPP4 ENTPD1 ENTPD4 ENTREP2 EPHA4 EPHA5 EPHB1 EPN3 EPRS1 EPS8L2 ERBB3 ERCC8 ERG28 ERGIC2 ERH ERI2 ERLIN1 ERLIN2 ERN1 ERP29 ESRRA ESYT1 ETFB ETS1 ETV1 ETV6 EVL EWSR1 EXD2 EXOSC5 EXOSC9 EXT1 EXTL2 EXTL3 EYA3 F12 F2R FAAH FABP5 FAF1 FAM110B FAM114A1 FAM117A FAM120A FAM149A FAM163A FAM20B FAM222B FAM32A FAM50A FANCA FANCI FAR2 FAU FBXL7 FBXO28 FBXO5 FDPS FER FERMT2 FEZF2 FGD6 FGFBP1 FGR FHL3 FIG4 FIS1 FKBP1A FKBP3 FKBP4 FKBP9 FKBPL FLCN FLNB FLOT2 FLT1 FMNL1 FMO5 FNBP1 FOLR1 FOSL1 FOXD2 FOXF1 FOXM1 FOXP3 FRG1 FRK FRMD4A FRS2 FRZB FSTL3 FTL FUBP1 FUT1 FUT8 FUT9 FXR2 FXYD6 FXYD7 FZD5 FZD9 G3BP1 GAB2 GABPB1 GABRD GABRG2 GABRG3 GADD45A GADD45GIP1 GAGE1 GALE GALK2 GALNS GALNT11 GAP43 GASK1B GATA6 GATD3 GBF1 GCKR GCLM GCN1 GDF15 GDI2 GEMIN2 GEMIN4 GET1 GFPT1 GFUS GGCT GGNBP2 GHITM GIMAP5 GIMAP6 GINS2 GJA1 GJA5 GJC1 GLB1 GLB1L2 GLCE GLOD4 GLRX2 GLRX3 GLS2 GLT8D1 GMEB1 GMFB GMFG GMPR2 GNA15 GNAI2 GNAL GNAS GNAZ GNB2 GNG10 GNG12 GNL3 GNPDA1 GNRH1 GOLGA3 GOLGA8A GOLM1 GON4L GOSR1 GOSR2 GPAA1 GPATCH8 GPBP1L1 GPD1 GPI GPKOW GPN1 GPNMB GPR132 GPR157 GPR37 GPR37L1 GPR39 GPR63 GPR65 GPR87 GPRASP1 GPRASP3 GPS1 GPX3 GRAP GRB10 GRB7 GREM2 GRHL2 GRIA4 GRK4 GRM5 GRN GRP GRSF1 GSPT1 GSTA4 GSTO1 GSTT2 GSTZ1 GTF2H4 GTF2H5 GTF3C1 GTF3C5 GTPBP1 GTPBP8 GTSE1 GUF1 H1-2 H2AC25 H2AX H2BC11 H2BC21 HACD3 HADHA HAPLN2 HAT1 HAUS4 HAX1 HBP1 HDAC1 HDAC2 HDAC9 HDHD5 HEATR3 HEATR6 HECA HEMK2 HERC1 HERC2 HERC5 HES1 HGH1 HHAT HIC1 HIF1A HIGD2A HIPK2 HIVEP2 HJURP HK1 HK3 HLA-DMA HLA-DQB2 HLTF HMCES HMG20B HMGA2 HMGB1 HMGCS1 HMGN1 HMGN5 HNRNPA0 HNRNPA1 HNRNPA2B1 HNRNPDL HNRNPH3 HNRNPM HOPX HOXD9 HPCAL4 HPS1 HPS4 HPSE2 HRH1 HRH3 HRK HSD17B10 HSF2 HSP90AA1 HSPA1A HSPA4 HSPA6 HSPA8 HSPB1 HSPBAP1 HSPD1 HSPE1 HTATSF1 HTR1E IARS2 IBTK ICE1 ICMT IDH2 IDI1 IER3 IFNAR1 IFNGR1 IFRD2 IFT25 IFT74 IFT81 IGF1R IGF2R IGSF1 IGSF6 IL11RA IL18R1 IL1A IL1R1 IL24 IL33R IL36R IL36RN ILK IMPDH2 ING1 ING3 INHBA INPP1 INSIG1 INTS15 INTS9 IPO13 IPO5 IQCK IQGAP2 IRAK3 IRF5 IRF6 IRF9 ISOC1 IST1 ISYNA1 ITCH ITGA2 ITGA3 ITGA5 ITGB1 ITGB2 ITGB3BP ITGB4 ITGB8 ITM2B ITPKC ITPR3 JADE1 JAG1 JAK1 JAK3 JCAD JPT1 KALRN KANSL2 KARS1 KAT6A KAT8 KATNB1 KATNIP KCNG1 KCNJ3 KCNJ8 KCNJ9 KCNK12 KCNMB2 KCNMB3 KCNN4 KCNQ1 KCNS3 KCTD15 KCTD17 KCTD2 KCTD3 KDELR2 KDM2A KDM5C KDM8 KHDRBS3 KHSRP KIAA0232 KIF11 KIF13B KIF14 KIF15 KIF17 KIF1A KIF20A KIF23 KIF2C KIF3A KIF5B KIN KL KLF13 KLF8 KLHDC8A KLHL21 KLHL24 KLHL9 KLK1 KLK7 KNL1 KNTC1 KPNA2 KPNA4 KPNA5 KREMEN2 KRR1 KRT23 KRT31 KRT32 KRT7 L1CAM LAGE3 LAMP1 LAP3 LAPTM4A LARP4 LARP4B LARP7 LBR LCMT2 LDHA LEPROT LGALS1 LGALS3 LGALS3BP LGALS8 LGI1 LHCGR LHPP LIG1 LILRA4 LILRB1 LILRB3 LIMA1 LIN7B LIPA LMF1 LMNB1 LMNB2 LMO3 LMTK2 LPAR3 LPCAT1 LPGAT1 LPIN2 LPP LRIG2 LRP12 LRP2BP LRPAP1 LRRC1 LRRC2 LRRC41 LRRC61 LRRN3 LSM1 LSM3 LSM4 LSM5 LSM6 LSM7 LSS LST1 LTBP2 LUC7L3 LY6E LY6H LY96 LYPLA1 LYZ MAB21L4 MACF1 MACROD1 MAD2L1 MAFF MAGED2 MAGEL2 MAK16 MALL MALT1 MAN1A2 MAN2A2 MANSC1 MAP1LC3B MAP2 MAP2K2 MAP2K3 MAP2K7 MAP3K11 MAP3K7CL MAP4K4 MAPK7 MAPK8IP2 MAPKAP1 MAPKAPK2 MAPRE2 MAPRE3 MARK3 MAST2 MATCAP2 MAU2 MAZ MBD1 MBNL1 MBTPS1 MC4R MCAM MCAT MCC MCCC2 MCFD2 MCM3 MCM5 MCM6 MCM7 MCTP1 MDFIC MDM2 MDM4 MEAK7 MECP2 MED14 MED28 MEPCE MEST METAP1 METAP2 METRN METTL13 METTL17 MFAP1 MGAT4B MICA MICB MID2 MIF MINDY2 MIS18A MKI67 MKKS MKNK1 MKRN2 MKS1 MLF1 MLLT10 MLLT11 MLST8 MMP24 MMP27 MMP28 MMRN2 MNAT1 MNS1 MOB3B MOBP MON1B MORC4 MOSPD1 MPRIP MPV17 MR1 MRC2 MRFAP1L1 MRM2 MRNIP MRPL12 MRPL17 MRPL19 MRPL2 MRPL23 MRPL24 MRPL33 MRPL42 MRPL58 MRPS16 MRPS2 MRPS33 MRPS34 MRPS35 MRPS7 MRS2 MRTO4 MSRB2 MST1 MSX1 MT2A MTAP MTCH2 MTERF4 MTF1 MTFR1 MTHFD1 MTHFD2 MTSS2 MVP MYBL1 MYBL2 MYBPC1 MYBPH MYCBP MYCT1 MYF5 MYH11 MYO15B MYO19 MYO1F MYOM2 MYOZ1 MYOZ3 N4BP3 NAA50 NAB1 NAB2 NABP1 NACA NADSYN1 NAIP NAMPT NAT10 NAT9 NAV2 NBL1 NCAM2 NCAN NCAPD3 NCAPG NCAPG2 NCAPH NCKAP1L NCLN NCOA4 NDOR1 NDUFA1 NDUFA8 NDUFAF4 NDUFB1 NDUFB11 NDUFB4 NDUFB5 NDUFC1 NDUFS6 NEDD4 NEK2 NENF NET1 NEUROD2 NFKB1 NFKBIA NFKBIL1 NGFR NHERF2 NHP2 NIBAN1 NINJ1 NIPSNAP1 NIPSNAP3B NIT1 NKRF NKX3-1 NLGN1 NLRP1 NLRP2 NMB NMD3 NME5 NMT1 NNT NOAZFP NOC3L NOCT NOD1 NOD2 NOLC1 NONO NOP56 NOSIP NOTCH4 NPC1 NPDC1 NPEPL1 NPM1 NPY1R NQO1 NR1D2 NR2F6 NR4A3 NR6A1 NRBF2 NRDE2 NRG2 NRL NSD2 NSDHL NSF NT5DC2 NT5E NTF3 NUBP2 NUCB1 NUCB2 NUCKS1 NUDCD3 NUDT1 NUDT15 NUP155 NUP37 NUP43 NUP58 NUP62 NUP85 NUP88 NUP93 NUSAP1 NXF1 NXPH3 NXT1 OBI1 OCA2 OCRL ODC1 OGDH OGDHL OGFOD2 OGG1 OLA1 OLAH OR10H3 OR12D2 ORC3 ORC5 OSBPL8 OSGIN2 OSR2 OTUD3 OVOL1 OXA1L OXSM OXSR1 P2RX5 P2RY14 P3H3 P4HA2 PACC1 PACS1 PAF1 PAFAH1B3 PAFAH2 PAICS PAK4 PAK6 PALS1 PAM16 PAPSS2 PARP1 PARP2 PARP4 PAXIP1 PBX2 PBXIP1 PCBD1 PCBP3 PCBP4 PCCB PCDH1 PCDH9 PCDHA9 PCDHB11 PCDHB3 PCF11 PCGF1 PCLO PCNA PCNX1 PCOLCE2 PCTP PCYOX1L PCYT1B PDE5A PDE8A PDE8B PDE9A PDHX PDIA5 PDLIM2 PDS5A PDSS1 PDSS2 PEBP1 PEG10 PELI1 PELP1 PEMT PER3 PEX11B PEX5 PEX5L PFAS PFKL PFKM PFKP PFN1 PGAM1 PGAP1 PGAP6 PGD PGM3 PGRMC1 PHB1 PHF24 PHF3 PHF7 PHGDH PHKB PHKG1 PHYH PI4K2A PI4KA PIAS2 PIGL PIGN PIGO PIGP PIK3C2B PIK3C2G PIK3CA PILRB PIN1 PINK1 PIP4K2B PIP5K1C PITPNM1 PITRM1 PKD1 PKD2 PKIG PKM PKNOX2 PLA2G15 PLA2G4A PLA2R1 PLAAT3 PLAAT4 PLCB4 PLCG1 PLD2 PLD3 PLEC PLEK2 PLEKHA5 PLEKHF1 PLEKHG3 PLEKHG6 PLEKHM1 PLEKHM2 PLEKHO1 PLIN3 PLK1 PLK3 PLOD3 PLXNB1 PLXNB3 PMAIP1 PMEPA1 PMF1 PMM1 PMM2 PMPCB PMVK PNKP PNMA8A PNP PNPLA2 PNPLA4 PNPO POGK POLA1 POLD1 POLD2 POLDIP2 POLE POLE2 POLQ POLR1E POLR2A POLR2B POLR2G POLR2I POLR2K POLR2L POLR3D POMP POP4 POP5 POT1 POU3F3 PPA1 PPA2 PPARA PPAT PPCS PPIA PPIE PPIH PPIL2 PPL PPM1F PPM1H PPP1R17 PPP1R37 PPP1R7 PPP2CA PPP2R1A PPP2R2A PPP2R3A PPP2R3B PPP2R3C PPP2R5A PPP2R5E PPP3CB PPP3CC PPP4R1 PPP6C PPP6R2 PPRC1 PPT1 PPT2 PRAF2 PRC1 PRCP PRDM1 PRDX1 PRDX2 PREB PRIM2 PRKAB2 PRKACA PRKCA PRKCB PRKCSH PRLR PROM1 PRORP PROS1 PRPF18 PRPF19 PRPF31 PRPF39 PRPS1 PRPS2 PRPSAP2 PRRC2C PRSS53 PRUNE1 PRUNE2 PSEN1 PSG2 PSIP1 PSMA3 PSMA4 PSMA5 PSMA7 PSMB1 PSMB2 PSMB7 PSMC1 PSMD12 PSMD13 PSMD4 PSMD6 PSMD8 PSMD9 PSME1 PSME2 PSME3IP1 PSMG1 PSMG2 PTBP1 PTDSS1 PTGES3 PTGIR PTGIS PTK2 PTK2B PTOV1 PTPA PTPN11 PTPN12 PTPN13 PTPN14 PTPN2 PTPN4 PTPRK PTPRM PTPRN PTPRR PTTG1 PUF60 PUM1 PWP1 PYCR1 PYGL QTRT2 RAB14 RAB27A RAB33A RAB3A RAB5A RAB6A RACGAP1 RAD21 RADX RAE1 RAI14 RALBP1 RALYL RAN RAP1GAP2 RAP2C RAPGEF3 RAPGEF4 RASA1 RASAL1 RASL12 RASSF8 RBBP4 RBBP7 RBBP8 RBM10 RBM12B RBM14 RBM25 RBM3 RBM34 RBM39 RBM41 RBM42 RBM4B RBMX RBMX2 RBX1 RCBTB2 RCC1L RCN1 RCN3 RDH14 RECQL RECQL4 REEP4 RELB RER1 REST RFC2 RFC3 RFC4 RFC5 RFPL2 RFTN1 RFX2 RGL1 RGN RGP1 RGS11 RGS12 RGS3 RHBDL1 RHEB RIC3 RIC8A RIF1 RIMS2 RIN3 RING1 RIOK2 RLIG1 RMC1 RNASEH2A RNF111 RNF122 RNF138 RNF2 RNF39 RNH1 RNMT ROGDI ROR2 RORA RPA1 RPA3 RPE RPIA RPL11 RPL13 RPL13A RPL14 RPL15 RPL19 RPL22 RPL26L1 RPL27 RPL31 RPL32 RPL35A RPL36 RPL36AL RPL37A RPL41 RPL7A RPN1 RPP30 RPP40 RPRD2 RPS13 RPS14 RPS15A RPS21 RPS23 RPS27 RPS27L RPS4X RPS4Y1 RPS5 RPS6 RPS6KA1 RPS6KA2 RPS6KA3 RPS6KA6 RPS9 RPSA RRAGA RRM1 RRP1B RRP7A RRP8 RSF1 RTCA RTN2 RTN3 RTP4 RTRAF RUFY1 RUVBL1 RUVBL2 RWDD3 RXYLT1 RYR1 RYR2 RYR3 S100A13 S100A2 S100A6 S100B S1PR5 SACM1L SACS SAE1 SAMD4A SAMM50 SAP30 SAR1A SBNO1 SBSPON SCAF8 SCAMP2 SCAMP3 SCAMP4 SCAND1 SCARB1 SCD SCFD1 SCG5 SCGB1D2 SCN4A SCNN1B SCRN1 SCRN3 SDC1 SDC3 SDC4 SDHB SDR39U1 SEC13 SEC14L2 SEC14L5 SEC61A1 SEC61B SEC61G SEL1L SEL1L3 SELENOT SEMA4A SEMA4D SEMA6B SERBP1 SERF2 SERINC3 SERPINA7 SERPINB1 SERPINB13 SERPINB3 SERPINE2 SERPINF1 SERPINH1 SF1 SF3A3 SF3B5 SFPQ SGCA SGCG SGK2 SGMS1 SH2D1A SH3BP1 SHANK2 SHB SHCBP1 SHLD2 SIGLEC9 SIGMAR1 SIM1 SIRT2 SIRT4 SIRT5 SIVA1 SKIC2 SKIC8 SKP1 SKP2 SLAMF7 SLAMF8 SLC11A2 SLC12A8 SLC15A3 SLC1A2 SLC20A1 SLC22A5 SLC24A3 SLC25A11 SLC25A15 SLC25A22 SLC25A32 SLC25A4 SLC25A46 SLC25A5 SLC27A6 SLC29A3 SLC2A6 SLC30A9 SLC31A2 SLC33A1 SLC35A1 SLC35B1 SLC35F2 SLC37A4 SLC38A1 SLC39A1 SLC39A4 SLC3A2 SLC4A3 SLC4A8 SLC52A1 SLC5A6 SLC67A2 SLC6A6 SLC6A8 SLC75A1 SLC7A5 SLC8A1 SLC8A2 SLC8B1 SLCO1A2 SLCO1C1 SLCO2B1 SLIRP SLK SLTM SMAGP SMARCA5 SMARCC1 SMARCD2 SMARCE1 SMC4 SMG1 SMG5 SMPDL3B SMUG1 SMYD3 SNCB SNF8 SNIP1 SNRNP25 SNRNP70 SNRPA1 SNRPB SNRPC SNRPD3 SNRPF SNRPN SNX1 SNX6 SOAT1 SOCS2 SOCS7 SORCS3 SOS2 SOX10 SOX21 SOX3 SOX4 SP100 SP3 SPA17 SPAG5 SPAG7 SPAG9 SPART SPDL1 SPINT1 SPOCK2 SPON2 SPOP SPR SPRR1A SPTAN1 SPTB SRGAP3 SRI SRM SRP54 SRP72 SRP9 SRPRA SRPX SRSF3 SRSF5 SRSF6 SSH1 SSNA1 SSR1 SSR2 SSX7 ST6GALNAC4 ST7 STAMBP STARD5 STAT2 STEEP1 STIL STIMATE STK11 STK17A STK38 STMN1 STMN3 STOM STOML2 STON1 STRAP STRN STUB1 STX11 STX12 STX4 STX7 STXBP1 STXBP2 STXBP3 STXBP6 SUCLG2 SULT4A1 SUMO3 SUN2 SUPT16H SUPT20H SUPT3H SUPT7L SUPV3L1 SUSD4 SYF2 SYNC SYNCRIP SYNDIG1 SYPL1 SYT5 TAC3 TAF1D TAF4 TAF9 TARS1 TASOR TASOR2 TATDN2 TBC1D13 TBC1D16 TBC1D2B TBL2 TBP TBPL1 TBR1 TBX5 TBX6 TCEAL2 TCEAL4 TCEAL9 TCERG1 TCF25 TCF7 TCF7L1 TCN1 TCOF1 TDG TECR TEFM TENT4A TERF1 TES TEX261 TFAM TFAP2A TFB2M TFDP1 TFE3 TFF3 TFG TGFB3 TGFBRAP1 TGM2 TGOLN2 THAP1 THBS3 THSD7A TIAL1 TIE1 TIMM10 TIMM13 TIMM17B TIMM9 TIMP4 TK1 TKT TLCD3A TLK1 TLN1 TLR1 TLR2 TM4SF5 TM7SF2 TM9SF2 TMBIM6 TMC5 TMCO1 TMED10 TMED2 TMED9 TMEM109 TMEM11 TMEM132A TMEM140 TMEM14A TMEM14B TMEM158 TMEM258 TMEM33 TMEM35A TMEM50A TMEM53 TMEM8B TMEM97 TMPO TMPRSS3 TMSB10 TNFAIP2 TNFRSF10B TNFRSF10D TNFRSF21 TNFSF12 TNFSF14 TNFSF8 TNIK TNMD TNNI3 TNRC6B TNS1 TOLLIP TOM1L2 TOMM20 TOMM22 TOMM34 TOMM70 TOP2A TOP3B TOR1A TOR4A TOX4 TP53 TP53AIP1 TPI1 TPO TPRKB TRA2B TRABD TRAF5 TRAPPC3 TRAPPC4 TRAPPC6A TRIAP1 TRIB1 TRIB2 TRIM13 TRIM2 TRIM3 TRIM62 TRIP10 TRMT2A TRMU TRNAU1AP TRPC6 TSC22D4 TSEN34 TSG101 TSLIG3A TSNAX TSPAN2 TSPAN3 TSPAN4 TSPAN8 TSPAN9 TSR1 TTC19 TTC33 TTI2 TTK TTYH1 TUBA1B TUBA4A TUBB TUBB3 TUBB4A TUBB6 TUBD1 TUBG1 TUBGCP5 TUSC3 TUT7 TWF2 TXLNA TXN TXNDC9 TXNL4A TXNRD1 TYK2 TYMS TYRO3 UAP1 UBA3 UBA5 UBAC1 UBAP2L UBE2B UBE2C UBE2N UBE2S UBE2Z UBE3C UBL4A UBOX5 UBR2 UBXN1 UBXN6 UCHL5 UCK2 UCN UGCG UGDH UGT8 UMPS UNC13A UNKL UPF3A UQCRC1 UQCRC2 URM1 UROS USP1 USP22 USP25 USP27X USP7 UST UTP11 UXS1 VAPA VARS1 VAT1 VCPIP1 VDAC1 VEGFA VEZF1 VGLL4 VHL VIM VIPAS39 VOPP1 VPS11 VPS4A VPS4B VRK3 VWA5A WAC WASHC3 WASHC5 WDR1 WDR12 WDR18 WDR45 WDR47 WDR48 WDR62 WDR7 WDR77 WDR82 WDTC1 WEE1 WFDC2 WHRN WNT5B WRAP53 WSB2 WT1 WWC3 XAB2 XBP1 XDH XPO1 XPO6 XRCC6 XYLT2 YAF2 YARS1 YBX3 YIF1A YME1L1 YPEL1 YPEL5 YTHDF1 YTHDF2 YTHDF3 YWHAB YWHAE YWHAQ YWHAZ YY1 ZBP1 ZBTB16 ZBTB7A ZC3H11A ZC3H12A ZC3H14 ZCCHC10 ZCCHC14 ZCWPW1 ZDHHC11 ZDHHC24 ZEB2 ZER1 ZFP2 ZFP36L1 ZFP36L2 ZFP64 ZFP69B ZFPL1 ZFYVE26 ZKSCAN1 ZKSCAN3 ZMAT3 ZMYM4 ZNF112 ZNF12 ZNF132 ZNF133 ZNF135 ZNF154 ZNF174 ZNF180 ZNF207 ZNF215 ZNF22 ZNF225 ZNF250 ZNF254 ZNF273 ZNF281 ZNF292 ZNF331 ZNF343 ZNF395 ZNF415 ZNF423 ZNF44 ZNF442 ZNF444 ZNF451 ZNF467 ZNF473 ZNF484 ZNF518A ZNF592 ZNF609 ZNF614 ZNF623 ZNF638 ZNF646 ZNF654 ZNF668 ZNF706 ZNF750 ZNF771 ZNF79 ZNF804A ZNHIT1 ZNHIT6 ZSCAN9 ZSWIM1 ZWILCH ZWINT ZZZ3
